Gene lists read by software from the paper's tables and supplementary files (Rummagene). Names were converted to human gene symbols, whatever the organism studied; row order is not kept.

Genes (5): TLR5, TLR9, TLR4, TLR7, TLR3
Column: mmc1.docx-0-TLR

Paper: PMC11402544
